Source: Rummagene, which extracts columns of genes from supplementary tables. Genes are given as human symbols even where the study used another organism, and not in the table's order.

Genes (8): C12orf57, C2, C3, C4A, C5, C6, C7, C9
Column: Table_1.XLSX-Dataset_This_Study-Unnamed_6
Caption: below. The list of SRA sequences and associated minimal metadata set are shown in **Supplementary Table 1**  Click here for additional data file

Paper: PMC8996230
